Paper: PMC7570934
Gene lists read by software from the paper's tables and supplementary files (Rummagene). Names were converted to human gene symbols, whatever the organism studied; row order is not kept.

Column: molecules-25-04296.nxml--Gene
Caption: product length, accession number in the GenBank database and reference primers are shown in **Table 1**  Primers used for gene expression analysisZO-1OCCLTRPV1TRPV3RPLP0GAPDH
Genes (5): RPLP0, TJP1, GAPDH, TRPV1, TRPV3
